Paper: PMC11701374
Source: Rummagene, which extracts columns of genes from supplementary tables. Genes are given as human symbols even where the study used another organism, and not in the table's order.

Column: fimmu-15-1494995.nxml-Table_1-Gene; fimmu-15-1494995.nxml-Table_2-Unnamed_0; Table1.pdf-1-Unnamed_0; Table1.pdf-2-Unnamed_0; Table1.pdf-3-Unnamed_0; and 2 more
Genes (15): KIR2DS2, KIR2DL1, KIR3DL3, KIR3DL2, KIR3DS1, KIR3DL1, KIR2DL3, KIR2DS4, KIR2DS1, KIR2DS3, KIR2DL5B, KIR2DL5A, KIR2DL2, KIR2DS5, KIR2DL4

Column: Table1.pdf-0-Unnamed_0
Genes (13): KIR2DS5, KIR3DS1, KIR2DS3, KIR2DL2, KIR2DS2, KIR2DL3, KIR2DS4, KIR3DL3, KIR2DL1, KIR2DL4, KIR3DL1, KIR2DS1, KIR3DL2
